Paper: PMC11554768
Gene lists read by software from the paper's tables and supplementary files (Rummagene). Names were converted to human gene symbols, whatever the organism studied; row order is not kept.

Column: 10072_2024_7829_MOESM5_ESM.pdf-8-CHCHD
Genes (7): COASY, DLD, GALC, GNAO1, HPCA, LRPPRC, MECR
